Source: Rummagene, which extracts columns of genes from supplementary tables. Genes are given as human symbols even where the study used another organism, and not in the table's order.

Genes (5): ABCB11, LMX1B, MLXIPL, NEGR1, TOMM40
Column: main.nxml--Human_homologue_s
Caption: with obesity-related phenotypes including BMI, weight, metabolic syndrome, fasting glucose levels and triglyceride levels (**Table 1**)  Screen hits with human homologues that came out of genome-wide association studies for obesity-related traitsABCB11BACH2, NFE2L3DGKB, DGKGLEF1, TCF7L2LMX1BMLXIPLNEGR1TOMM40

Paper: PMC6323187
